Gene lists read by software from the paper's tables and supplementary files (Rummagene). Names were converted to human gene symbols, whatever the organism studied; row order is not kept.

Genes (20): ACOXL, ARHGEF4, ATG7, CDCA7, CNTLN, DPP10, EPHB1, GRM7, LRRC7, MTR, MVB12B, NDUFB3, NFASC, NRG1, PITHD1, POU2F1, PRKCI, PRKG1, TANC1, TTC7A
Column: pone.0240453.s007.docx-0-Genes_with_SNVs_All_tumour_vs_Normal_adjacent
Caption: listed with p-values, although none of these was significant after correcting for multiple testing (**S3 Table**)  Top single nucleotide polymorphisms (SNVs) and associated genes.(DOCX)  Click here for additional data file

Genes (83): ACADS, ACTA2, ACTG1, ACTN1, ALAD, ALDH16A1, ANK1, AP2A2, ATP2B4, B2M, BCAT1, BGN, BLVRB, BPGM, BPI, CA1, CA2, CAMP, CAP1, CAPN2, CAT, CRIP2, CTSB, CTSC, DMTN, DPYSL2, EFHD2, EMILIN1, ENO3, ESYT2, FARP1, FSCN1, GBP3, GCLC, GNB1, GNB2, H1-4, HBA1, HBA2, HBB, HBD, HMBS, ILK, ISLR, ITGA2B, KBTBD2, LCP1, LIMA1, LIMS1, LMCD1, LTBP1, MACF1, MPP1, MVP, MYH10, MYH9, MYPN, NDUFAF2, OLFML3, PALLD, PF4V1, PLEC, PLS1, PLS3, PRDX2, PTK7, RPL39, SERPINB1, SERPINB8, SH3PXD2B, SLC2A1, SLC4A1, SNX18, SORBS2, TGM2, TUBB, TUBB2A, TUBB6, TUBB8, UCHL1, UFM1, WDR1, ZC3HAV1
Column: pone.0240453.s007.docx-0-Genes_with_SNVs_significant_differentially_expressed_proteins

Paper: PMC7553299
